Paper: PMC12295308
Gene lists read by software from the paper's tables and supplementary files (Rummagene). Names were converted to human gene symbols, whatever the organism studied; row order is not kept.

Column: ijms-26-06929.nxml-Table_2-SINGLETON_Test
Genes (11): LTB, HAX1, MPEG1, RTEL1, SAMD9, GATA2, CASP4, TGFBR2, TET2, LAT, PSMB11

Column: ijms-26-06929.nxml-Table_2-Inborn_Errors_of_Immunity_IEI_PANEL_538_Genes
Genes (12): NLRC4, CARD11, DCLRE1C, TICAM1, POLD1, AP3D1, CARD10, RFXAP, CTNNB1, POLR3A, FANCC, HS3ST6
